Source: Rummagene, which extracts columns of genes from supplementary tables. Genes are given as human symbols even where the study used another organism, and not in the table's order.

Genes (15): C1QTNF3 CD44 CD7 CFB DLX3 DUSP5 ESM1 IL6 ITGA4 LFNG PAMR1 RSAD2 RTP4 THY1 TRPM2
Column: zr-46-4-851-S1.pdf-1-GAPDH

Paper: PMC12464371
